Paper: PMC4159108
Gene lists read by software from the paper's tables and supplementary files (Rummagene). Names were converted to human gene symbols, whatever the organism studied; row order is not kept.

Column: 1755-8794-7-53-S1.xls-TS3-DIANA_Targets-Table_S3_Predicted_change_in_gene_targets_of_miRNA_hsa-mi-4640-3p_with_novel_CT_deletion
Caption: from analyses and 33 novel variants present in multiple individuals (non-singletons) were analyzed (Figure **1**)  Additional file 1: Table S1All miRNA variants. Table S2. Novel variants within miRNA seed sequences. Table S3. Predicted changes in gene targets of hsa-mi-4640-3p with novel "CT" deletion. Table S4. All PD-miRNA with FST above the 95th percentile between African and non-Africans. Table S5. Significantly enriched targets of HPD-miRNA. Table S6. Significantly enriched genes that were reported in genome-wide association studies. Table S7. GOEAST: genetic functional enrichment of the 2,139 mRNA gene targets. Table S8. MiRNA functional enrichment of the 2,139 mRNA gene targets. Table S9. Allele Frequency for hsa-mir-202 T-allele. T-allele has known effect on miRNA expression and a protective effect on breast cancer mortality [42]. N is the number of chromosomes in each sample group  Click here for file
Genes (71): ADCY6, AFF2, AGAP2, AMER1, ASPNAT, B3GNT7, BAZ2A, BBC3, C1QTNF8, CBX6, CEP170B, DCX, ELAVL3, ERF, EXOC3L1, FAM131B, FOSB, FOXK1, FZR1, GAB2, GPR173, GRWD1, HIC2, KCNA1, KCNC3, KDM2A, KIRREL1, KLF13, KLF16, LAMC3, LAMP1, LHFPL4, LIMK1, LRRC4, LRRC56, MAP2K7, MAU2, MKNK2, NACC1, NFE2L1, NFIX, NPTX1, OAF, PCNT, PGPEP1, PHF19, PLK3, PLXNA1, POLR2C, RHBDL3, RIMS4, RPP25, RS1, SEC14L2, SH3PXD2A, SHROOM4, SLC26A9, SORCS2, SOX11, SPOCK2, SYNGAP1, TNRC6B, TPPP, USP36, VASH1, WNK1, ZBTB7B, ZC3H7B, ZDHHC8, ZFAND3, ZFYVE21

Column: 1755-8794-7-53-S1.xls-TS3-DIANA_Targets-Unnamed_1
Genes (73): ADCY6, AFF2, AGAP2, AMER1, ASPNAT, B3GNT7, BAZ2A, BBC3, C1QTNF8, CEP170B, DCX, ELAVL3, ERF, EXOC3L1, FAM131B, FOSB, FOXK1, FZR1, GAB2, GPR173, GRWD1, HIC2, KCNA1, KCNC3, KDM2A, KIRREL1, KLF13, KLF16, LAMC3, LAMP1, LHFPL4, LIMK1, LRRC4, LRRC56, MAP2K7, MAU2, MKNK2, NACC1, NFE2L1, NFIX, NPTX1, OAF, PCNT, PGPEP1, PHF19, PLK3, PLXNA1, POLR2C, RASL10B, RHBDL3, RIMS4, RPP25, RS1, SEC14L2, SH3PXD2A, SHROOM4, SLC26A9, SORCS2, SOX11, SPOCK2, SYNGAP1, TAPBP, TINCR, TNRC6B, TPPP, USP36, VASH1, WNK1, ZBTB7B, ZC3H7B, ZDHHC8, ZFAND3, ZFYVE21

Column: 1755-8794-7-53-S1.xls-TS5-Target_Enrichment-Unnamed_1
Genes (71): ABHD5, AGGF1, ALAD, APOC2, APOC4, ASIC5, ATP2B3, AUH, BPIFA3, CD300LB, CIB3, CLEC2A, CLRN1, CTAG1A, CTAG1B, CTAG2, CYP26C1, DEFB1, DRD3, EIF4G3, EPPIN, FAM24A, FAM25A, FGF5, GABRA1, GARIN3, GAS1, GTSF1, HTR1A, HTR2C, IL12RB2, ISCA2, KRTAP10-1, KRTAP19-5, KRTAP21-1, LRRC30, MAGEA4, MGAT4C, MILR1, NKX2-3, NLRP10, NPBWR2, OPRM1, OR10H3, OR10H4, OR4K17, OR52K2, OR5A2, OR5J2, OR5T2, OR6C3, OVOL2, P2RX3, PDC, PLEKHS1, PRR23B, PRSS38, PTPRCAP, RBM14, S100A8, SART1, SCGB1A1, SHCBP1L, SPANXN1, SUN3, TACR3, TRAPPC3L, UNC13C, VCP, VSX2, ZNF804B

Column: 1755-8794-7-53-S1.xls-TS6-GWAS_sig_Targets-Table_S6_Significantly_enriched_genes_that_were_reported_in_genome-wide_association_studies
Genes (13): APOC2, APOC4, AUH, FGF5, GAS1, HTR1A, IL12RB2, NKX2-3, OPRM1, PLEKHS1, SCGB1A1, UNC13C, ZNF804B
